Paper: PMC2651748
Source: Rummagene, which extracts columns of genes from supplementary tables. Genes are given as human symbols even where the study used another organism, and not in the table's order.

Column: pr800524g.nxml--Human_ortholog
Caption: almost in their entirety, along with many other relevant cellular systems (Tables 1 and **2**)  Manually Verified Shmoo Tip Localized Proteins Identified by the ClassifierMETTL2BAAK1-DIAPH1TRIP10EPN3RABEPKWASLMYO5BMYO1EARHGAP21BIN3PLS3EXOC6SEC31AHIP1RCAP1TWF1WIPF1
Genes (22): ARG1, CAPZA2, CAPZB, CNOT8, DBNL, EPN3, EPS15, EXOC2, EXOC3, EXOC4, EXOC5, EXOC8, GNL1, GRAP, NSF, RABEPK, SEPTIN9, SHMT1, STK38L, SYNJ2, VCP, WDR1

Column: pr800524g.nxml--human_ortholog
Genes (18): AAK1, ARHGAP21, BIN3, CAP1, DIAPH1, EPN3, EXOC6, HIP1R, METTL2B, MYO1E, MYO5B, PLS3, RABEPK, SEC31A, TRIP10, TWF1, WASL, WIPF1
